Paper: PMC5801688
Source: Rummagene, which extracts columns of genes from supplementary tables. Genes are given as human symbols even where the study used another organism, and not in the table's order.

Column: 12920_2018_336_MOESM2_ESM.xls-results_test_127_noWT1_B-gene
Caption: Additional file 1, followed by associations only significant with the chi-squared test (Additional file **2**)  Number of training cell lines (nTrain), prevalence of gene mutation, p-values, number of test set cell lines (nTest) and MCC on the test set (MCC.tst) for each significant drug-gene association from the chi-squared test evaluated on the test set. (XLS 67 kb)
Genes (42): MYCN, KDR, FBXW7, KDM5C, AKT2, NF1, MDM2, FGFR2, CDK4, TP53, TSC1, PIK3CA, PTEN, CDKN2C, CDKN2A, APC, STK11, KDM6A, AMER1, ERBB2, SMARCB1, GNAS, CTNNB1, CCND2, VHL, ALK, MET, KRAS, FLCN, BRAF, MAP2K4, BRCA1, JAK2, SMAD4, CDH1, NF2, MYCL, RB1, NOTCH1, CCND1, EZH2, BRCA2

Column: 12920_2018_336_MOESM3_ESM.xls-results_test_127_noWT1_C-gene
Caption: test (Additional file 2) and those only significant by the MANOVA test (Additional file **3**)  Number of training cell lines (nTrain), prevalence of gene mutation, p-values, number of test set cell lines (nTest) and MCC on the test set (MCC.tst) for each significant drug-gene association from the MANOVA test evaluated on the test set. (XLS 66 kb)
Genes (46): CCND2, MDM2, FLT3, APC, CTNNB1, BRCA2, HRAS, MLH1, CDK4, SMARCA4, NOTCH1, NRAS, CDKN2A, ERBB2, TP53, MYCL, FLCN, BRAF, VHL, MYC, FGFR3, CCND3, TSC1, PIK3CA, KDM5C, SMO, STK11, AMER1, SMAD4, MSH6, MSH2, KRAS, NF1, GNAS, RUNX1, MET, KDM6A, ALK, MYCN, MLLT3, CDH1, NF2, CDK6, CCND1, SMARCB1, PTEN

Column: 12920_2018_336_MOESM1_ESM.xls-results_test_127_noWT1_A-gene
Caption: see that the consensus method is the most predictive (full results in Additional file **1**)  Number of training cell lines (nTrain), prevalence of gene mutation, p-values, number of test set cell lines (nTest) and MCC on the test set (MCC.tst) for each significant drug-gene association from the consensus method evaluated on the test set. (XLS 55 kb)
Genes (31): NOTCH1, MYCN, CDKN2A, PIK3CA, SMARCB1, TP53, AMER1, KRAS, CCND1, BRAF, SMAD4, MDM2, CDK4, FGFR2, EGFR, KDM6A, APC, MYCL, RB1, ALK, MYC, BRCA2, MLH1, ERBB2, FBXW7, CDH1, CCND3, KDM5C, PTEN, FLT3, NRAS
